Paper: PMC6358498
Source: Rummagene, which extracts columns of genes from supplementary tables. Genes are given as human symbols even where the study used another organism, and not in the table's order.

Column: v1.xml-Table_2-Closest_gene
Genes (73): ABCA1, ABCG5, AP1S1, AP2A2, APOA4, ARHGEF3, ARMC3, ART3, BIN1, BTNL2, C4BPA, CCDC3, CDH5, CELF1, CHST15, DDB2, DHODH, ELOVL5, FBXL17, FERMT2, FGF18, FTO, GPRC5B, HBEGF, HLA-B, HLA-C, HLA-DQA1, HLA-DQA2, HLA-DQB1, HLA-DRA, HLA-DRB1, HLA-DRB5, IDNK, IL34, INPP4B, INPP5D, ITGB3, LIPG, MINDY2, MINK1, MRTFB, MTSS2, MYBPC3, NRXN1, OAS2, OTUD7B, PCSK5, PICALM, POLK, PRIM2, PRKCA, PRLR, PTK2B, PTPMT1, RAC1, RASA3, RPL6, SERTAD2, SLC22A2, SLC39A13, SOAT2, SOX7, SPRY4, TRIT1, TRPS1, TSPYL5, UBA6, UBE2L3, USP24, USP8, YDJC, ZNF652, ZNF668

Column: v1.xml-Table_3-Closest_gene
Genes (34): ABCG5, APOA4, ART3, BIN1, C4BPA, CCDC3, DDB2, FBXL17, FERMT2, FTO, GPRC5B, HLA-DRB5, IL34, INPP4B, INPP5D, LIPG, MBLAC1, MINK1, MRTFB, MTSS2, MYBPC3, NRXN1, OAS2, PICALM, PRKCA, PTK2B, RAC1, RASA3, SLC39A13, SOX7, SPRY4, UBA6, USP8, YDJC

Column: v1.xml-Table_4-Closest_Gene
Genes (52): ABCA1, ABCG5, AP1S1, AP2A2, APOA4, ARHGEF3, ARMC3, C4BPA, CDH5, CELF1, DDB2, DHODH, ELOVL5, FBXL17, FERMT2, FGF18, FTO, GPRC5B, HBEGF, HLA-DRB5, IDNK, LIPG, MBLAC1, MINDY2, MRTFB, MTSS2, NRXN1, OAS2, PCSK5, PICALM, POLK, PRIM2, PRKCA, PRLR, PTK2B, PTPMT1, RAC1, RASA3, SERTAD2, SLC22A2, SLC39A13, SOAT2, SOX7, SPRY4, TRIT1, TRPS1, TSPYL5, UBA6, UBE2L3, USP8, YDJC, ZNF652
